Paper: PMC7060716
Gene lists read by software from the paper's tables and supplementary files (Rummagene). Names were converted to human gene symbols, whatever the organism studied; row order is not kept.

Column: pnas.1911349117.sd01.xlsx-Sheet1-Ligand
Genes (11): ACSM3, ATP8A2, BCO1, CTNNBL1, FAS, KLK15, LAMP2, NDUFAB1, NPPA, SLC6A3, WDTC1
